Paper: PMC13692157
Source: Rummagene, which extracts columns of genes from supplementary tables. Genes are given as human symbols even where the study used another organism, and not in the table's order.

Column: mmc1.xlsx-INNOV-2025-0159-Table_S2-Unnamed_4; mmc1.xlsx-INNOV-2025-0159-Table_S2-Unnamed_5
Genes (452): JAML BTLA AUNIP SFTPC KCNG3 GAL3ST2 TNMD GABRR2 CXCL3 SUSD2 FPGT-TNNI3K FAM171A2 CMYA5 OAS2 FRMD1 TIFAB GTSF1 ZBTB32 GPRIN1 RUFY4 CEACAM4 OASL DPP10 CDH3 NPAS1 IL4I1 CD180 C12orf56 EHF CYP24A1 SLAMF6 GJB4 CCR7 TMEM221 FOXP3 ITGAL ANKRD2 CACNB4 ADAMDEC1 CCL5 TRPV6 CCL18 CXCL1 FOXN4 MPZL2 LILRB1 ZNF831 APOE SERPINB4 BIRC3 CCL4 SVOPL SOHLH1 HSD17B13 TNFRSF21 SLC26A4 CA2 FLG2 PTPRC HS3ST6 NECAB1 ERMN AKR1B15 P2RX6 IL12RB1 KYNU TLR7 HPSE CHAD KCNK10 JAK3 CCL22 AQP9 S100A7 S100A12 ACADL CXCL2 LGALS2 CCL2 NTRK1 GNLY ARHGDIG CHRNA5 IDO1 LCE3A CRYAB SP5 RND1 SPRR2B PDZD7 DIRAS2 MRC1 TMPRSS4 TMEM271 COL4A4 AGR3 NCR3LG1 ACKR2 CYBB ZNF366 CD48 POLR3G LYZ SLFN12L CTSC CCR4 LCE5A IGLON5 IL37 OOEP PRSS22 SPRR2A DSC2 TMEM139 TNIP3 KLHL31 NPW TMEM63C AIM2 PARP15 CD1B LILRB4 GPR15 PDCD1 CD2 SLC16A1 NR4A3 ADGRD2 S100A8 SKA1 S100A7A BMAL2 FXYD6 CD69 ULBP2 CD3E DEFB4A SLC13A5 MFSD2B ANGPT4 SERPINA12 DSG3 ITGAD RTP4 ADAM23 IKZF3 SYT9 CRTAM TCN1 CMPK2 ADAMTS4 KLF15 SH2D5 BLM APELA KRT6A SAMSN1 CYP4A11 SPIB SPRR2F IFI30 COL6A5 TNNT3 CDH4 CST7 PRKCQ ZBP1 MYEOV HEPHL1 GBP6 CD7 ANKRD31 C5orf46 HELZ2 PLSCR1 IZUMO1 IL24 ENKUR PNPLA7 TMEM26 CNTFR SLCO5A1 CCR2 BATF SLAMF1 ITK SLAMF7 HHATL IGFALS IL7R SPINK1 MYMX ITGAX TNC CLDN9 FOSL1 CST6 AOAH LCE3D KCNA3 CD200R1 PARP9 COLEC11 SELE ELFN2 LRRC70 TRIM15 TNFSF14 PRSS27 IL13 TEX101 GALNT6 CD80 MAST1 RAB31 ADAM8 TIGAR FBN2 GJA3 ABHD1 CD3G KMO PCDHGC4 TLR8 FYB1 IL26 TNFSF11 CFAP90 H2AC8 ADH6 MMP25 SERPINB13 HAS2 WNT5A CGAS MX1 TREML1 GPR171 S100A9 ABCG4 CD209 CTLA4 FPR3 FCN2 IL21R SLC4A7 SH2D1A FABP5 IL23A CLDN23 SYT8 HAS3 RORC TMPRSS6 GPR183 SPRR1B SP8 CD226 DNASE1L3 GPR15LG CD28 KCNB1 KRT16 IL34 ADGRB1 PI15 TYMP ROPN1 LAMP3 KLRB1 ODAD3 ADAM19 TDO2 IL22RA2 SASH3 CHRNA3 CXCR1 F3 GZMH STK33 MS4A7 PI3 HTR3B IL10 TREML2 CXCR6 CD244 FPR1 CLEC9A NETO2 KLHL30 NPIPB6 CXCL10 CXCL9 NLRC3 RPRML KLHL6 CHRNA6 DLGAP5 KLHDC7B FCGR2A BATF3 FCN1 XAF1 CALB2 CCL7 ICAM4 PDE10A CLEC7A GJB2 IL22 HRH3 TASL TFEC BTC LGALS9C SIRPG BCL2L14 SH2D2A SERPINB3 CD96 CCL20 C16orf96 GBP5 SERPINB9 IKZF1 CIMIP2B THEMIS TNFRSF9 IL36A TCEAL2 ACOT2 PKD1L3 PSCA IRF8 SPRN HRH2 IGFL3 STAT1 CYP3A4 RGS1 ICOS CCR1 GZMA P2RY10 TTC39A LCK RGS18 NEUROD2 CXCR3 CYP2J2 CHRM4 TRIM10 CCNI2 WFIKKN2 KBTBD8 SPIN4 IL12RB2 GPIHBP1 MAGEE2 INSYN1 HBEGF SCIMP SRPK3 UGT1A7 C1QL4 WDFY4 KRT15 GALNT5 KRT77 IL33R HSH2D INA LYN SLC46A2 CD5 FASLG CEMIP IL36G WNT6 LGALS9B TMPRSS11D NR1I3 SNCG MYH14 OAS3 CCR8 SCO2 INHBC DRD4 OTOF GRIN2B FGF22 CCR5 CAMK2B MEFV PHYHIP NAMPT EPSTI1 DNAH7 CYP2W1 LCE3E SMTNL2 AKR1B10 BEST2 FLT3 CLEC4G CYP27B1 GZMB LILRA4 SLC16A11 HS3ST3A1 PSAPL1 XCL1 TIGIT OSM CH25H ZSCAN18 SIGLEC7 HS3ST3B1 PLLP PTPN22 MMP1 CLCN1 FOXO6 CD274 CACNA1H IFI44 DLEC1 SOCS3 CD83 PRSS53 CD300E MS4A1 HERC6 SAMD9 CHP2 C20orf203 CD3D MLC1 VCAM1 SELL PLA2G4D MT1M FCGR1A LRP8 ECT2 IL2RA RRM2 GPR65 PPP1R3C GPR55

Column: mmc1.xlsx-INNOV-2025-0159-Table_S3-Unnamed_4; mmc1.xlsx-INNOV-2025-0159-Table_S3-Unnamed_5
Genes (25): FOXD4 GPR17 PIK3R6 BCL2L2-PABPN1 SPRN CXCL2 NR2F1 MYH7B INA ZYG11A NCR3LG1 TPX2 BLACAT1 HOXC5 CDH20 GJC2 RASD2 FCGBP CARD9 GP1BA ANGPTL8 SIGLEC10 TMEM171 FFAR4 TRIM74
